Paper: PMC12811471
Source: Rummagene, which extracts columns of genes from supplementary tables. Genes are given as human symbols even where the study used another organism, and not in the table's order.

Column: main.nxml-Table_2-Gene
Genes (10): TOP2B IGFBP5 AGL URI1 CASQ2 CAND1 WASHC2C SUPT6H NRDC IPO7

Column: mmc1.docx-2-Gene
Genes (10): CASQ2 MYOD1 GAPDH TBC1D4 AGL IPO7 SLC2A4 NRDC CKM IGFBP5
